Gene lists read by software from the paper's tables and supplementary files (Rummagene). Names were converted to human gene symbols, whatever the organism studied; row order is not kept.

Genes (9): MS4A6A, CD2AP, CD33, CR1, PICALM, CLU, ABCA7, EPHA1, BIN1
Column: pone.0050976.s006.docx-0-Expression
Caption: (eQTL) after correcting for the total cell population (Table 3) or specific cell types (**Table S3**)  AD GWAS SNPs do not modify gene expression in the parietal lobe of human brains after correcting for cell-specific gene expression. (DOCX)  Click here for additional data file

Genes (12): CLU, ABCA7, PICALM, EPHA1, AIF1, MAP2, CR1, BIN1, GFAP, CD33, CD2AP, MS4A6A
Column: pone.0050976.s005.docx-0-Gene
Caption: gender, disease status, PMI (post mortem interval), RIN (RNA integrity number), and APOE genotype (**Table S2**)  Covariates that were included in analysis. (DOCX)  Click here for additional data file

Paper: PMC3511432
